Source: Rummagene, which extracts columns of genes from supplementary tables. Genes are given as human symbols even where the study used another organism, and not in the table's order.

Genes (17): ACTB, ATP5F1A, BPIFB1, CDSN, FABP5, H1-5, H2AC25, HSPB1, IKZF3, JCHAIN, MUC5AC, MUCL1, PIGR, S100A8, S100A9, SPIN4, VIM
Column: 42003_2021_1797_MOESM6_ESM.xlsx-Data_3-Unnamed_1
Caption: changes for 18 proteins between the two cell types (Fig. 5e and Supplementary Data **3**)  Supplementary Data 3

Paper: PMC7921383
